Source: Rummagene, which extracts columns of genes from supplementary tables. Genes are given as human symbols even where the study used another organism, and not in the table's order.

Genes (41): ACAT2, ADAD2, ALAD, AQP6, ASB5, ATP5IF1, BTF3, CACNA1F, CHRD, DHX30, DRC2, EIF5, ELMO1, FOXP2, GAPT, GPD1, IDNK, INHBE, IQSEC2, KCNK12, KRTCAP3, LAMA4, MTFR1L, NADK2, NAT1, NMRAL1, PIGP, POLR2M, PPIA, R3HCC1, RHNO1, RPS6KC1, SLC35A1, SNRPB2, TIPE2, TRIP12, TRPM3, YAF2, ZNF487, ZNF665, ZWILCH
Column: biol-2022-0622-sm3.pdf-255-TMEM59
Caption: Supplementary Table 2

Genes (43): ABITRAM, AK5, ARHGDIA, BLOC1S4, CCL28, CETP, COA6, CPE, CUX1, DUSP15, FXYD2, GABRD, GAL3ST4, GALC, GTF2F2, HPSE2, IGFBP1, KLHL27, LMBR1, MBOAT4, MFGE8, MGME1, NHERF1, PARPBP, PBOV1, PC, PLEKHM1, PLSCR3, PPP1R1A, PPP2CB, PSMD3, SGCD, SSBP1, TECTA, TMEM14C, TRPC7, TUB, TUT1, UVRAG, VIP, ZNF211, ZNF544, ZNF773
Column: biol-2022-0622-sm3.pdf-256-ACSF2
Caption: Supplementary Table 2

Genes (39): ALOX15, ANP32E, ARFIP2, BIRC5, CADM1, CALHM6, CDC20, CERS4, DDO, DENND11, DMBT1, EGF, FGF18, GAB3, HJURP, HNRNPK, INSR, KLF13, LANCL1, LHFPL4, MEI1, MLC1, MROH7, MTMR14, OCIAD2, P4HB, PBRM1, PCDHA10, PKMYT1, PNKP, PPIAL4G, PPP1R42, PYGM, RERG, SMYD2, TREM1, TRNAU1AP, UPF3B, YIF1A
Column: biol-2022-0622-sm3.pdf-257-SLITRK1
Caption: Supplementary Table 2

Genes (39): ANPEP, BCL2A1, BHMT2, BPNT2, CEL, CHST1, CLEC16A, CSTF3, DAPL1, DCAF6, DNAAF10, DUSP9, DYNC1LI2, ERICH3, GALNT10, GSTM1, HLA-E, IMPDH2, INPP5A, IQCB1, KCTD20, LRRC47, MIIP, NKX2-5, NPTX1, NRSN1, NUP58, PARP1, PDCD6, PPP1R15A, RAB30, RAB40C, RPA2, SLC13A3, SLC35E3, TADA3, TEX47, TOM1L2, UBN2
Column: biol-2022-0622-sm3.pdf-258-ZNF497
Caption: Supplementary Table 2

Genes (37): ARHGAP28, BMAL1, CELF5, CLDN14, CLIC4, CMC4, COPS8, DIO2, DNER, EMC6, HERC3, INKA1, ITGA2, JMJD1C, KCNB1, ME3, NCOA3, NEURL1, NFKB1, NKX6-2, PANK2, PERP, PLAC8, PLCG1, POLE4, SCARB2, SEMA4C, SIKE1, SLITRK5, SMLR1, TAGLN2, THAP12, TLL1, TXLNA, VPS54, ZBED8, ZNF182
Column: biol-2022-0622-sm3.pdf-259-MRPL39
Caption: Supplementary Table 2

Genes (41): ABCA12, ANKRD20A1, BGLAP, CALB2, CCL4, DVL1, DYRK1A, FAM89B, GPR27, GTF2H2C_2, HEATR9, HIRA, HTR2A, ID4, JADE1, KDM6A, KSR1, LANCL3, LMX1A, LSAMP, MPLKIP, MTMR8, MYOCD, NEK6, NPPA, OSBPL3, P2RY13, PIGM, PURG, REPIN1, RHOV, SEH1L, SIRPB1, SLC22A6, SLC71A2, SNCA, SNX10, SZT2, VGLL4, ZBTB8B, ZNF623
Column: biol-2022-0622-sm3.pdf-260-MAMDC4
Caption: Supplementary Table 2

Genes (36): AAK1, BLTP3A, CAMKK1, CLIC2, DEGS2, DRC5, DYNLT5, DZIP3, EFCAB11, EHD1, GRM3, HSD17B4, HSD3B7, IRF6, KNL1, LIF, LRRC3, LRRN4CL, LSR, MBNL1, MID1, MPND, PECR, PHC1, POLH, RAB3IL1, RPE, RPS6KA5, SLC25A11, SNRPE, TELO2, TTF1, USP27X, VPS72, YIPF4, ZPBP
Column: biol-2022-0622-sm3.pdf-261-METTL2A
Caption: Supplementary Table 2

Genes (39): ACSM1, AGRP, BEX5, C10orf95, CABYR, CBLN2, COX8C, CRMP1, CRTAC1, CTIF, DHX34, FOXRED1, GAGE10, GALNT4, GOLGA7B, GSTT2, INHBA, KLHL22, MINK1, NECAB2, OTOP3, PABPN1L, PKNOX2, POGZ, PSPN, RAB6C, RHBDD2, RNF19B, SAMD4A, SMAD5, SORBS3, SRC, TMEM97, TNN, TOP2B, WDR41, WFDC1, ZNF706, ZSCAN10
Column: biol-2022-0622-sm3.pdf-262-AUTS2
Caption: Supplementary Table 2

Genes (35): ABHD11, ATG13, C11orf58, CCT6B, CNTLN, DHX16, ELK3, FAM151B, FOXD4L1, GPRASP3, HES5, IPMK, KCNU1, LRRC59, LZTS1, MAPK8IP3, MIEF2, MOV10, MPI, P4HA2, PPFIBP1, PPT1, RAI1, SFXN5, SLC6A20, TBX5, TCAF1, TMEM214, TOMM20, TRADD, TRMT44, VAMP5, VPS51, WASF1, ZNF57
Column: biol-2022-0622-sm3.pdf-263-GEMIN5
Caption: Supplementary Table 2

Genes (40): ABRACL, ACIN1, AIRE, ARIH1, ARRB1, CCT3, CWC27, DKK3, EXD2, FREY1, GJB5, GNA11, GUCA1A, INTS8, MARCKSL1, MATCAP1, MECOM, MYZAP, OMA1, PIP4K2C, PSMD12, PUSL1, RASSF7, RPL15, RRAGA, SECISBP2, SELENOS, SERPINH1, SETD6, SLC30A8, STX2, TBKBP1, TMEM9, TOPORS, TRPV3, USP15, WDR38, ZBTB7B, ZNF275, ZNF793
Column: biol-2022-0622-sm3.pdf-264-ARMC2
Caption: Supplementary Table 2

Genes (41): AP2A1, ARHGAP27, C19orf47, CCDC91, CCNH, CIPC, CNTN5, COMMD7, CTRC, CYP26C1, DECR1, FAM217A, FGF19, GRIA3, HNRNPR, INCA1, IPO7, KRIT1, LPAR1, MDGA1, MKRN3, MYT1L, NFKBIE, NUP210, OS9, P4HTM, PHF20L1, PRRX1, RCE1, RPS10, SLC7A7, SMAD9, SPINK14, SREK1, TMED9, TMEM175, TPH1, UHMK1, XPO5, ZFYVE16, ZNF624
Column: biol-2022-0622-sm3.pdf-265-TMEM165
Caption: Supplementary Table 2

Genes (40): ACOT4, APCDD1, BRD10, CDK16, CEP350, CNGB3, CTSZ, CUEDC1, DEUP1, DNAJB12, DUSP4, FARSB, FBXO44, GTF3A, HARS2, LILRA5, LXN, MREG, MRPL18, MRPL46, MST1R, MTDH, NCBP2, NDE1, NNAT, NPLOC4, PDIA6, PTBP3, RANBP9, STK10, TARP, TCEANC2, TLE3, TNFRSF4, TRAF3, UBTD2, UQCRC1, USP16, VWA8, ZGLP1
Column: biol-2022-0622-sm3.pdf-266-TVP23C
Caption: Supplementary Table 2

Genes (40): AQP2, CCK, CCNT1, CD3G, CHD4, CSNK2A1, CTH, DNAL4, GABRR1, GARIN5A, GBA3, GLRX3, GNAI2, IFFO1, IGF2, IGLL1, IZUMO2, KCNMB1, MED29, MRPL12, MRPL38, NAA35, NCF4, PDE6G, PEBP1, PLPPR4, PNPLA6, PPP1R37, PRPF6, PRSS33, SHANK3, SLC16A3, TNFAIP3, TPRX1, TRPC5OS, TSEN2, TSNAXIP1, TSPAN3, UPF1, VASH1
Column: biol-2022-0622-sm3.pdf-267-AKR7A3
Caption: Supplementary Table 2

Genes (34): APOLD1, ARF4, C6orf47, CHRAC1, COL26A1, DNAH10, DTNB, EXOC6, GOLGA4, GPR62, HTR1D, IFNA2, ILKAP, MAP2K7, MAPK11, NPY, PLOD3, PPP1R2B, PRH1, PSEN2, PWWP3B, RAB27A, S1PR3, SLC12A5, SLC51A, SMIM29, SP1, SPTBN4, TIMM21, TRIM32, TYW1B, UCHL1, VHL, ZFAND2B
Column: biol-2022-0622-sm3.pdf-268-MIR4654
Caption: Supplementary Table 2

Genes (38): ADGRB3, AHCYL2, CATSPERD, CCDC61, CENPB, CEP104, CHUK, CNTF, CSDE1, CYBRD1, DENND2B, DUT, ETNK1, FMNL2, GATAD2A, HSPA1L, INSIG1, JKAMP, KLB, LDOC1, LGALS16, LRTOMT, MOK, MXD3, NFYC, PDE10A, POU6F1, PRPF31, RBM41, RCOR3, SCRN1, SHC1, TCP11L1, TGIF2, TMEM86A, TTYH3, UNK, ZNF546
Column: biol-2022-0622-sm3.pdf-269-PTGDR
Caption: Supplementary Table 2

Genes (38): ABRAXAS2, ACADSB, ANGPTL3, ANKRD11, C14orf132, CCDC40, CCDC74B, CELF3, CFAP36, CHRM1, COQ3, CSRNP1, CTDSPL2, DMXL1, IFT22, IL13RA1, ITPR2, KCNK2, KDM5B, MAGED2, MIXL1, MMP17, MRPL3, NCBP3, NUP155, PBX1, PFDN2, POLG, PPP1R27, RAD18, RFNG, RNF44, RTL5, SENP8, SIK2, SNIP1, SWT1, ZNF771
Column: biol-2022-0622-sm3.pdf-270-IFI35
Caption: Supplementary Table 2

Genes (39): ADGRA2, ADRA1A, AEBP1, ANKRD36B, ARL10, AURKB, C3orf70, CCDC196, CENPN, COPS5, CSDC2, ECEL1, GIPC1, GZMM, HDAC8, ISLR, KIF25, KIF6, LAMP2, LDLR, MAP3K11, METTL25, MTMR6, NAA11, NAB1, NPAS3, NR3C2, OSBPL11, PDGFB, PIGV, PLA2G12B, PMM1, SGIP1, SIT1, VPS41, ZC3H13, ZNF587, ZNF778, ZNF799
Column: biol-2022-0622-sm3.pdf-271-NREP-AS1
Caption: Supplementary Table 2

Genes (38): AACS, AGAP4, AGTPBP1, C1orf146, CD207, CENPL, COG2, COL8A1, CPA2, CSRP3, CTSH, CWC22, DIXDC1, EHF, GALNT11, GCH1, GET3, GTF2IRD1, LUZP2, MATN3, METTL14, MLLT3, NDUFS1, NIT2, NXNL1, RAB2B, RBPJ, RNF34, SIN3A, STAT1, STEAP1B, SYT14, THBD, TMEM215, TRIM25, TRIM54, WDR89, ZNF320
Column: biol-2022-0622-sm3.pdf-272-OGFOD2
Caption: Supplementary Table 2

Genes (42): ABHD5, AKAP14, ALDH3A1, ANAPC16, ARIH2, ARSB, ATG3, CACNA2D3, CPPED1, CRAMP1, DPP10, DTHD1, EIF2A, ESRP2, HAO2, HSPE1, IMMP1L, IPO13, KCTD12, KIF3B, LPCAT1, LRRC8A, MAPDA, MSN, MTX3, NPR2, PCLO, PDGFD, PMP2, POLI, PSMD1, SMPD3, SPECC1, SYT7, TCF3, THOC5, TSPYL5, UTP23, YY2, ZDHHC9, ZNF439, ZNF648
Column: biol-2022-0622-sm3.pdf-273-UTS2D
Caption: Supplementary Table 2

Genes (36): AEBP2, CBFA2T3, CDH3, CDR2, CLDN6, DCTN4, DLGAP3, DOLK, ECHDC1, EIF4E2, GIMAP8, HCAR2, HECTD2, HSD17B12, IFITM1, INTS15, IQSEC3, KCP, LHX6, MAST3, NCSTN, NEDD9, NME1, OR2A4, PCSK6, PRELID3B, PSMD8, RHBDL2, RPL38, SKP1, SMC1A, SNAPC4, SNX18, STUM, SYDE2, TMEM192
Column: biol-2022-0622-sm3.pdf-274-TMEM184
Caption: Supplementary Table 2

Genes (41): ATAD5, BRMS1, CCDC144A, CREG2, DRD5, DRG1, EPRS1, FN3KRP, FRYL, FYB1, GGACT, GGPS1, GKAP1, GRIP1, H2AJ, IFT57, IGSF11, IQGAP3, KCNC2, KLHL8, LARGE2, MAP4K3, MBOAT7, ME2, MECP2, MTUS2, MYOM3, NDN, OR2AE1, RIOX2, SBSPON, SERPINA3, SLC25A35, SNX21, TMED3, TNRC18, TOMM22, TRA2A, TTLL5, ZNF354B, ZNF362
Column: biol-2022-0622-sm3.pdf-275-AMFR
Caption: Supplementary Table 2

Genes (39): AQP11, ATG12, ATG14, ATP1B4, ATP8A2, C3orf80, C6orf52, CCBE1, CDCA7L, CDH10, CLN6, CYB5R1, EFCAB13, EXD1, FKBP7, GNPDA1, GPRC5A, IL17RB, KRTAP5-10, LILRA2, LRRIQ4, MOB1A, MYBPH, NACA2, NOC4L, OAS3, PCP4L1, POMZP3, PRKRIP1, PRRT4, RAD51, SAMD8, SDR39U1, SH3GLB2, TEX10, UMPS, WAPL, ZNF587B, ZNF99
Column: biol-2022-0622-sm3.pdf-276-PET117
Caption: Supplementary Table 2

Genes (42): ABCC3, ALG10, APBB2, ARHGEF7, CALY, CCNB1IP1, CHST13, CYP2F1, CYRIA, DHDH, DHX32, DNAH14, DOCK3, FGF9, HDAC10, HIVEP3, ICA1L, IER2, IFNA13, INTS1, ISOC2, KRTAP5-4, MAP3K9, MAP4K4, MOCS2, MPV17L2, NANOS1, NDUFA10, NEB, NEFH, NUP37, PEX26, PRICKLE1, RSRP1, SLC6A5, ST18, TBC1D2, TMEM168, TNKS2, TRAPPC12, TXNDC2, UBE2D3
Column: biol-2022-0622-sm3.pdf-277-MIR31HG
Caption: Supplementary Table 2

Genes (30): ACD, BORA, BRD8, CORO7, DDIT3, DHX58, DNPEP, FCAR, FOXP1, HMCES, HMSD, INAVA, IRS4, JAML, KAT2B, KPNA7, LHFPL5, LIMCH1, LYPLA2, MAPKAP1, PPCS, RAP1A, SLC16A9, SRRM1, TBC1D26, TMEM87B, TSLIG3C, UNC45A, VAMP1, ZNF740
Column: biol-2022-0622-sm3.pdf-278-ZBTB4
Caption: Supplementary Table 2

Genes (41): ACTL7A, ADGRE2, AGMAT, AKIRIN2, ANXA13, CBR4, CCZ1B, COX11, DROSHA, EIF3J, EXOC6B, FBRS, GAK, GBGT1, IFIT3, IFNLR1, IGFBP7, KCNIP4, MCMDC2, MISP, MX1, NUFIP1, PEX3, PRC1, RANGAP1, RBM25, RBM48, RGS3, SEL1L2, SETD7, SHOC2, SNRNP200, SPATA45, SRXN1, TBC1D4, TEX30, ULBP2, YY1, ZNF30, ZNF385B, ZNF541
Column: biol-2022-0622-sm3.pdf-279-ANKRD36
Caption: Supplementary Table 2

Genes (40): ANKRD20A1, ARHGEF10, ASIC2, BPTF, CACNA1H, CCDC170, CEP95, CFAP20DC, CNOT7, EPC1, FAIM2, HAMP, HHATL, HRAS, IFNGR2, INPP5E, KLF2, KYAT3, MAGEA8, MRPL51, MTO1, MYL7, OXSR1, PCGF6, PDCL3, PLBD1, PLIN1, POLR1F, RAB11B, RGL1, RSF1, RSPRY1, SPIN3, SSBP2, STRBP, TIMELESS, TMF1, UBE3D, ZBTB26, ZNF225
Column: biol-2022-0622-sm3.pdf-280-LOC10028
Caption: Supplementary Table 2

Genes (39): ACTR3B, ADISSP, ANXA11, AP5Z1, ARFGEF2, ARPC3, ATF7IP2, BBS2, C1orf35, C9orf57, CDC42BPG, CDK20, CHN1, CYTH2, EID2, ERCC6, GBP5, GPR150, INTS7, KCNH3, KLHL14, LENG9, NEIL1, NOTUM, PAK2, POMT1, PTPDC1, RAC2, RANGRF, SHOX2, SMARCA5, SRRD, TAF3, TEX38, TYMP, USP36, ZMAT2, ZNF250, ZNF77
Column: biol-2022-0622-sm3.pdf-281-NYNRIN
Caption: Supplementary Table 2

Genes (39): CADPS, CDT1, CEPT1, CNOT3, CYCS, DNAJC14, FLI1, GCLM, GNA14, GPR88, H4C9, HIF1AN, KCNJ10, METTL25B, MOSPD1, MPP3, MYL11, MYPN, OSBPL8, PCYOX1L, PLA2G10, PRCC, PXT1, RAB18, RAPH1, RPH3AL, RPS6KA1, RTF1, RUMY1, SEZ6, SHOC1, SLC17A4, SMC3, SPEF1, STIM1, SUPT3H, THBS2, USP39, VSTM2B
Column: biol-2022-0622-sm3.pdf-282-PPHLN1
Caption: Supplementary Table 2

Genes (36): ABCB8, ADCY3, ANKRD18A, ANKRD23, B3GALNT2, CBX7, CHPF, CTNNBL1, DAO, ESCO2, FMO5, FXR1, GIMAP1, GTSE1, INPP4A, KIF12, KIF1B, LIN54, MED17, MVB12A, MYL12B, MZF1, NLRP1, NUP210L, PDCD2L, RBM38, RFFL, SAA2, SEC22B, SLC2A4RG, STRADB, TOMM40, TRMT13, ZBTB35, ZNF107, ZNF780B
Column: biol-2022-0622-sm3.pdf-283-PCCA-AS1
Caption: Supplementary Table 2

Genes (45): AFG2B, AKR7L, ALB, ASB2, ATF4, ATG101, BBS9, C7orf25, CAMTA2, CD7, CDC27, CLEC18C, DCLRE1C, DEMA1, DNAJB2, FAM13A, FERMT1, H3C2, HMGN5, KCTD4, LIPT1, LRRFIP2, LZTFL1, METRNL, MRPL22, NLGN2, PCDHGA4, PGAP6, PKD1L3, PSMA7, PTPMT1, PVR, RGS9BP, RHPN2, RNF130, SLC25A13, SLC2A9, SLC6A8, SUN1, TBP, TCEA1, TLR1, UBE2J2, XRCC2, ZNF736
Column: biol-2022-0622-sm3.pdf-284-DCAF4L1
Caption: Supplementary Table 2

Genes (35): ACER2, ACOT2, ANO4, ATP6V0A4, CATSPER4, CD276, CD69, CLK2, ELMO2, EP300, GOLGA3, H3C10, LRRC23, LTBP4, MOBP, NSFL1C, PGAM1, PGM3, PTX4, RGPD3, RRP36, RUBCNL, SAA1, SETMAR, SLC25A12, SPTLC2, SRSF7, TDP2, TMCC2, TSPAN19, UTS2R, VWDE, ZNF207, ZNF343, ZNF772
Column: biol-2022-0622-sm3.pdf-285-PSMC1
Caption: Supplementary Table 2

Genes (40): APOL4, BICDL1, CA4, CARD16, CHRND, CNPY2, DDIAS, DRAP1, EIF4G1, ENTPD4, ERF, FANCA, FGF17, FMN2, FPGS, GPR32, HIVEP1, HTR1B, IRF9, KLRC4, MAP1LC3B, MMS22L, MTTP, MYOM1, NFKBIZ, NOL4, NUP88, PHLDA3, PKN2, PLPP4, RAI14, RANBP10, RASGEF1B, SDE2, SERPINB6, TFB1M, TMEM266, TOMM20L, TSPAN18, ZNF25
Column: biol-2022-0622-sm3.pdf-286-C10orf76
Caption: Supplementary Table 2

Genes (39): ARHGEF9, ATL2, ATP5PD, BICDL2, C6orf118, CACNA2D2, CCL5, CDA, CLASP1, CUL5, EML2, HSPA12B, HTT, IL21R, KCNG4, KCNJ5, LRTM2, MICOS13, MRPS9, NGLY1, ORC5, PARS2, PHLDB3, PLEKHA8, RGPD8, SCRT1, SERPINI1, SGSM3, SLC27A2, TEAD4, TERF1, THAP3, TMEM62, TMPRSS13, TTC8, USB1, VIRMA, XPR1, ZNF404
Column: biol-2022-0622-sm3.pdf-287-PDC
Caption: Supplementary Table 2

Genes (40): ACOT12, AGO3, AMDHD2, ANAPC13, BAZ2B, C14orf93, CPNE6, EDARADD, EPAS1, GOSR2, H3C13, HCST, HJV, HTRA3, KDM4E, KIF21B, LGALS8, LZTR1, NOTCH2, NOX1, OMP, PABIR2, PALLD, PLA1A, POU2AF1, RNF24, RSBN1, RTL8B, SLC2A5, SPSB4, TACO1, TAF7, TREX1, TRIM52, USO1, VTN, VXN, XRCC6, ZNF441, ZNF831
Column: biol-2022-0622-sm3.pdf-288-LOC79015
Caption: Supplementary Table 2

Genes (34): ASH1L, ATAD1, C2orf69, C5orf22, CFAP91, COMMD5, DLGAP5, FCER1A, FECH, FUBP1, GAL, HDAC6, KITLG, LY9, NECTIN2, NT5DC3, PKD2L2, RFESD, RIMKLB, RNF8, SCGB1A1, SLC25A10, TDRD1, TMEM260, TMEM44, TMOD4, TTC21A, TTK, TXLNG, UTF1, WWOX, ZKSCAN7, ZNF136, ZSWIM7
Column: biol-2022-0622-sm3.pdf-289-CD180
Caption: Supplementary Table 2

Genes (34): ARMC6, ASB8, ATP5F1A, BCLAF1, BRDT, C1orf162, CD8A, CFAP43, CNDP1, CRX, FAM131C, FAM133B, FAM32A, FAM43B, GBP2, KCNC1, MLKL, MYO15A, NBPF11, NIF3L1, PDPN, PPP3CC, PTGER1, RHBDL3, RYK, SPATA31H1, TAL2, TBCC, TJAP1, TMEM273, TPD52, WDR17, ZBTB3, ZNF212
Column: biol-2022-0622-sm3.pdf-290-LYSMD4
Caption: Supplementary Table 2

Genes (35): ABCG4, ARB2A, ATP1B3, AVEN, CCDC102B, CCRL2, CDC25A, COPG2, DHTKD1, ERICH5, FASTK, GJC3, GUCA1B, INHBB, ISYNA1, KAT5, KIF20B, NRXN1, OR56B4, PDCL, PHACTR1, PLCB3, PNPLA1, PRXL2B, SCHIP1, SELENOT, SEMA6D, SIGLEC16, SLC9A1, SPDL1, SUPT6H, TBC1D12, UBE2S, VWA3B, ZSCAN26
Column: biol-2022-0622-sm3.pdf-291-CCNE1
Caption: Supplementary Table 2

Genes (35): ACSM4, BCL2L12, BLID, C2orf78, CA5B, CCDC184, DDI2, DPCD, ENDOD1, ENOX2, FAM120A, FBH1, G6PC2, HDDC3, HNRNPA2B1, INTS10, INTS5, KCNA7, KLHL2, LRFN5, MLLT1, NFE2, NFIA, NIPSNAP3B, PCDHB14, PDE7A, PHB1, POLDIP2, PPP2R3A, SIL1, SLC7A6, SNRNP48, SPATA4, TAF6, ZNF616
Column: biol-2022-0622-sm3.pdf-292-DDX20
Caption: Supplementary Table 2

Genes (42): APAF1, BCL2L1, CAPZA1, CDH15, CHMP3, COL12A1, DHX33, DPH6, EDEM3, EVA1B, GNAT1, GPBP1L1, GPC4, GRIA4, HM13, L3MBTL1, LONRF1, LRRN2, MAT1A, MGP, MPC2, MTMR1, NANOS2, NHERF2, PABPC4L, PCCA, PDF, PLCL2, PREB, SCUBE2, SERAC1, SGCB, SLC25A34, SPART, SPEM1, SSTR3, SYCE1, THSD7B, TMEM9B, TNK2, UQCC2, WASHC4
Column: biol-2022-0622-sm3.pdf-293-ZNF429
Caption: Supplementary Table 2

Genes (42): ADCY5, APOOL, BIRC2, BUD23, CD52, CMYA5, EEFSEC, EIF3B, FAM81A, FNDC5, FUCA1, GDAP2, GDF5, GLT8D2, GPA33, GPKOW, HIGD1C, HYAL2, IFNA8, MPRIP, NDUFB5, NEMP1, NR4A1, OR6B2, PEX12, PLA2G12A, PLAA, PTDSS1, RAN, RASIP1, RPIA, RPS6KA3, SOD3, STK11IP, TDRD10, TEPSIN, TMEM45A, TMEM53, TPPP2, TRAPPC6B, TSHZ1, ZFAND5
Column: biol-2022-0622-sm3.pdf-294-LACE1
Caption: Supplementary Table 2

Genes (38): AKAP3, ATOH7, BICRAL, C16orf96, CMKLR2, EEF1E1, GLP2R, GMEB1, GNG12, H3-3B, HINT3, IFNE, IHO1, IL34, LINGO3, MTMR2, NDUFB3, NEUROG2, ODF2L, PAG1, PNP, PPP6R2, RASSF5, RPL36AL, SAYSD1, SEC16A, SLC27A1, SLC9C2, TIMM8A, TMEM52B, TTI1, VARS1, VPS52, WDCP, WDR45, WTAP, ZFP14, ZNF283
Column: biol-2022-0622-sm3.pdf-295-TAPBP
Caption: Supplementary Table 2

Genes (39): ABCD3, ALAS1, BAX, BIRC3, CCDC47, CHRNA2, DLST, DPF2, EDN1, ETAA1, ETNK2, GPR107, MAML1, MANBA, MEGF9, MTG2, MYL12A, NKX3-1, OCRL, PANK3, PANK4, PDK1, POLA1, PPARGC1B, PRORP, RNMT, RNPEPL1, SCCPDH, SH2D1B, SPATA31G1, STAC2, TIAL1, TTLL10, TUNAR, TXNRD2, ZDHHC17, ZNF585A, ZNF611, ZSCAN29
Column: biol-2022-0622-sm3.pdf-296-AKAP7
Caption: Supplementary Table 2

Genes (41): ADAMTSL2, AKT1S1, AMELX, ANKRD49, ATP7A, B4GALNT1, CDH7, DIAPH2, DLGAP4, DND1, FANCL, FBXL6, FSD1, HELQ, HNRNPM, INO80B, KIDINS220, MAEA, MAPKBP1, NANP, NUDT5, PCIF1, PPIB, PREPL, PRSS8, RARG, RELCH, SART1, SERINC1, SH2D6, SLC16A1, SLC35B3, SLC67A1, SLC9B2, SRRT, STPG3, SURF2, TES, TMEM245, TUBG1, YRDC
Column: biol-2022-0622-sm3.pdf-297-CTSS
Caption: Supplementary Table 2

Genes (39): ADGRE1, C12orf43, C1orf116, CCNDBP1, CD101, CD300LG, CFAP157, CHMP7, DLX6, F2RL1, FAM181A, FGF14, GDE1, GNPTAB, HBE1, KIF13A, KIF1A, KLHDC4, LSMEM2, MEIOB, MRPL49, NOL9, OR2AT4, PCBP2, PRKAA2, PTGS2, REST, RNF121, SMARCC1, SORD, SYNJ2BP, TCF24, TENT5A, TLL2, TSC22D1, VDAC2, VWA5B1, WNK3, ZNF641
Column: biol-2022-0622-sm3.pdf-298-FIGNL2
Caption: Supplementary Table 2

Genes (38): ATP6V1G2, BRAF, CCDC142, CCL25, CDON, CHRNA6, CLEC17A, CMC2, DAAM1, DDX54, DGAT2, EXOSC8, FCN1, GPR19, ISY1, JAG1, MCCD1, MFSD1, MGAT1, PARM1, PLS3, PNKD, POU5F2, RBM26, RC3H1, RFTN2, RNF222, RPUSD3, SACK1H, SHF, SLC39A8, SRGAP3, SUPT16H, TADA2A, WDR24, ZNF302, ZNF407, ZNF80
Column: biol-2022-0622-sm3.pdf-299-WSB2
Caption: Supplementary Table 2

Genes (34): AFG2A, ARL4D, BAG1, BOK, CALCRL, CCDC27, GOLM2, HOXB3, KLHL20, LARGE1, LMO1, LRPPRC, LRRC49, MBP, MSMP, MTIF2, MZT1, NUCLEOLIN, P2RY2, PRMT7, RFC5, RLF, SLC18A1, SLC30A4, SLC31A2, SLC49A3, SPACA6, SSRP1, TFR2, TMEM238, TRAFD1, ZNF324, ZNF366, ZNF729
Column: biol-2022-0622-sm3.pdf-300-KHK
Caption: Supplementary Table 2

Genes (41): ACTL6A, ARHGAP26, BRICD5, CDC123, CFD, CGN, CLPX, DAPK2, DIO1, DPH7, FAXDC2, GALNT13, GGT1, GK3, GMDS, H3C4, HINFP, HNF4A, HP, HSBP1, MBOAT2, NCOR2, NDFIP1, PAQR8, PGBD5, PIK3CA, PKP1, PLA2G15, PMPCB, REN, SNRNP25, SPSB2, SRPK2, TAFA2, TMEM72, TMPRSS13, TRABD, VAMP3, ZC3H15, ZNF284, ZNF384
Column: biol-2022-0622-sm3.pdf-301-MAP7D1
Caption: Supplementary Table 2

Genes (38): AAR2, ADAT1, ADH5, ALDH8A1, ARSG, ATRAID, BTBD7, C11orf21, CCDC127, CEP250, CLCN6, CYP46A1, DDX50, DNAJB7, EIF3H, FAF1, FLVCR1, FOXO3, FRA10AC1, ITM2B, MATN2, MGST2, MRPL20, NAA15, PCSK5, POLDIP3, POM121C, RHCE, SERPINA5, SLITRK2, SOS1, TMEM198, TMEM242, TOMM34, VPS16, WDR53, WDR73, ZNF492
Column: biol-2022-0622-sm3.pdf-302-IL17REL
Caption: Supplementary Table 2

Genes (35): AFG3L2, AGTR2, ARHGAP31, CAV3, CCDC15, CCDC88A, CCL2, CLN8, CXorf58, DLD, FAM227A, HHEX, IL1A, IL4, KCNA1, KCTD18, MTIF3, NAA10, NEU4, NR2E3, PCDHGC5, PCGF5, RBM5, RBMS3, SCARB1, SOX12, SRP72, SRRM2, TLDC2, UBL4B, ZNF223, ZNF274, ZNF346, ZNF695, ZNF763
Column: biol-2022-0622-sm3.pdf-303-MYO1E
Caption: Supplementary Table 2

Genes (34): AVPR1B, BBOF1, DCAF5, ENSA, FAM114A1, FAM149A, FLVCR2, G3BP1, GIMAP7, HAUS2, HEMGN, KAZALD1, LRRC58, NDC80, NDST4, PARL, PARVG, PPM1K, PSME2, RCN2, SIRAL1, SLC25A31, SLC60A2, SRD5A3, TBCA, TBX18, TCOF1, USP17L7, WRAP73, XRN2, YIPF7, ZBTB25, ZIC5, ZNF383
Column: biol-2022-0622-sm3.pdf-304-CCL21
Caption: Supplementary Table 2

Genes (34): ALKBH3, ARL6IP1, C3orf22, CLDN23, DYNLRB1, EBAG9, EEIG1, FAM209B, FAM221B, FANCE, FDPS, GBP1, GIMAP6, HFE, KIAA1549L, MIGA1, MLLT10, MSL1, NRIP2, NUP205, OTUD6B, PLD6, PLEKHA2, PUM3, RFX5, RIPPLY2, SRD5A2, STEAP1, SVBP, TCEAL2, TF, TMEM209, VAV3, ZBTB44
Column: biol-2022-0622-sm3.pdf-305-POLE2
Caption: Supplementary Table 2

Genes (37): ABCD4, AGBL1, AIDA, CACNG2, CD46, CENPV, CFAP92, DDX11, DEFB135, DOK4, DPY19L4, FASTKD3, MCFD2, METAP1, MPC1, MYLIP, NBPF14, NDUFA5, NEFM, NSMCE1, NTMT1, PDIA4, PEDS1, PIK3R2, PPP4R3B, R3HCC1L, RPL22, SIRT5, SLC44A5, SLC6A7, SPATS1, STRN4, TM2D3, VDAC3, ZBED5, ZDHHC19, ZNF18
Column: biol-2022-0622-sm3.pdf-306-C1orf114
Caption: Supplementary Table 2

Genes (40): ADCY4, AMMECR1, BNIP3, CACUL1, CD6, CIT, CYP2C18, DCBLD2, FAM120B, GCSH, GPR141, HDGFL3, INSYN1, ITIH4, JAK1, KRT10, LAMB2, LRRC26, MAVS, MMADHC, NME5, NME6, NRGN, OR2AG1, OR5K2, PIK3CB, PTRHD1, RAB3B, RMND1, SLC17A6, SLC23A2, SUMO3, SYNDIG1, TBX21, TRIM35, UTP4, WFDC6, ZDHHC1, ZNF154, ZNF652
Column: biol-2022-0622-sm3.pdf-307-SNORD116
Caption: Supplementary Table 2

Genes (36): AATF, ACER3, ACYP2, ADAM7, ANKRD26, ATM, BCL7C, BOC, DCTN6, FAM133A, FMR1, GNL3, KDM4C, KIF7, LACTB, LMF2, LRRC73, MRRF, PHYKPL, PRMT1, PSMF1, RAB5A, RHBDD1, SAP25, SCNN1G, SDR9C7, SLC25A36, SMIM19, TOP3B, TRPM5, TRRAP, TTLL9, WDR7, WWP2, YBX2, YPEL2
Column: biol-2022-0622-sm3.pdf-308-LOC10050
Caption: Supplementary Table 2

Genes (37): ARHGEF19, ATP13A5, CAMK1D, CFAP20, CNOT10, DACT2, GFRAL, GPRIN1, HAPLN3, HLA-B, IL18RAP, INO80D, JSRP1, KISS1R, LGR6, LILRA4, LRRC20, MED6, MIPOL1, NTNG1, PAQR7, PLAC9, PSMC2, PTPRH, RIC3, SAXO5, SLC3A2, STK25, STRN, TARS3, TAS2R4, TCF4, TRIOBP, TYW3, UBA6, YLPM1, ZNF20
Column: biol-2022-0622-sm3.pdf-309-CSNK1A1P
Caption: Supplementary Table 2

Genes (36): ARL2, ATCAY, ATG2B, BAG6, BYSL, CACNA1I, CDH17, CFB, DCST1, EDIL3, EXOC3L2, FBXW7, FZD9, GFOD2, GPR75, GSPT2, HERC6, HTR3D, LPAR4, MAN1A1, MCMBP, MTA1, MYBPC3, NGDN, PEA15, RGS14, SCN9A, SH3KBP1, SIM2, SKIC2, SLCO4A1, SNRPB, SPRED3, TCEAL6, TINCR, UBE2T
Column: biol-2022-0622-sm3.pdf-310-WTH3DI
Caption: Supplementary Table 2

Genes (42): ANKRD44, ASCC2, BTBD16, CHST8, DNAH2, DNAI2, FRMPD1, HBD, HECW2, HRH3, IKBIP, ITGA1, KCNK5, LHFPL2, LHX3, LINS1, LTN1, MDH1, MLX, MLYCD, MRPL55, NF2, NPFFR1, NQO1, PEX6, PFKFB1, POC5, POLR1A, PSMB5, RBM45, RFX8, SCAMP2, SCML4, SHISA5, SMCO2, SPC24, TBX19, TIRAP, ZFPM2, ZNF227, ZNF444, ZNF486
Column: biol-2022-0622-sm3.pdf-311-PLD3
Caption: Supplementary Table 2

Genes (43): ARMC10, ARPP21, B4GALT3, C9orf152, CASP6, CDCP1, CEND1, CINP, CST6, FBXO48, GCNT1, H3-5, HIC2, HRNR, KCNT1, LRRC32, MAP4, MRTO4, NDRG4, NEURL2, NXF3, OTOP1, RFWD3, RNF144A, RNF148, RTEL1, SARAF, SKA3, STK16, TAMALIN, THRSP, TMIGD2, TMTC4, TOMM40L, TOMM70, TSTD2, TXNL4A, UBAP2L, UBE3A, WBP4, XIRP2, ZNF44, ZNF782
Column: biol-2022-0622-sm3.pdf-312-TMEM167
Caption: Supplementary Table 2

Genes (41): ATP2B3, B3GALT5, BTAF1, CCR7, CD3E, CHM, CLCN3, CRACR2B, EGR3, FAM180B, GLYR1, GNPAT, HECA, HERC2, HPR, KIAA0319L, KIAA1328, MARCO, NAGA, OLFM4, OPN3, OR5B21, PIK3R4, PITHD1, PLA2G4D, POR, PPP1CC, PRKAG1, PRKG2, PSMB7, RBMX2, RNGTT, RTRAF, SOX15, TLE5, TLN1, TMEM230, TUBA4B, URGCP, YIPF5, ZNF282
Column: biol-2022-0622-sm3.pdf-313-RICTOR
Caption: Supplementary Table 2

Genes (39): ABHD10, ADGRG6, ARHGEF18, BACE1, CFAP90, CNTFR, CSMD2, DAG1, EIF2AK1, FASTKD2, GAPDH, GH1, GPHB5, HACL2, HMGCS1, HNRNPA1, HSCB, HSPBP1, JAM3, LRRIQ3, MAP2K6, NCS1, NEURL3, NTN3, OR52A1, PCDHB11, PEPD, PLK4, PPIP5K2, PPP2R3C, PPTC7, S1PR5, SLC25A29, SMARCA1, SNX29, SPPL2A, TBC1D20, TMEM143, TMEM243
Column: biol-2022-0622-sm3.pdf-314-SGK1
Caption: Supplementary Table 2

Genes (35): AGTRAP, ANKRD16, CDKN1B, CPZ, CXCL3, DAP3, EFHC2, ENO2, FABP5, FBXO9, FGD1, FIBP, GALNT16, GLI2, GPR37, GRAMD1A, LDB2, LRCH1, PLEKHG6, PMS2, PRDM6, PRND, PRP4K, PRRG1, PRRG2, SDHC, SQOR, TAS2R10, TMEM237, TMEM91, TRPM7, TSKS, TSKU, XYLB, ZNF860
Column: biol-2022-0622-sm3.pdf-315-MARK3
Caption: Supplementary Table 2

Genes (37): AP4B1, ARL16, COG4, COG6, DACH2, EFNA4, EML5, FAM222B, FBXW12, GFRA3, GRB2, ISG20, ITGB3, KLHL3, LRRC9, LTBR, MFAP5, MYBBP1A, NAXE, NMB, OR2W3, PFDN1, PGBD3, PHYHD1, PPP1R12B, PSMG4, SCTR, SETDB1, SH2B2, SNU13, THAP11, TSTD1, UBE2E3, WASHC2A, ZMAT4, ZNF737, ZSWIM5
Column: biol-2022-0622-sm3.pdf-316-MIR591
Caption: Supplementary Table 2

Genes (37): AIG1, BTG1, CD28, CDK5RAP1, CERS5, CMAS, COPS3, CYBA, CYP1B1, DYNLL1, ERG28, GABPB2, HMGN1, IGFL3, IRF4, JAG2, KCNG2, KCNRG, OPRM1, OXA1L, PHKB, POPDC1, PRDM15, PRKCSH, RAB27B, RIPOR1, SEMA4F, TCERG1, TEX14, THADA, TMEM26, TNFRSF17, TREH, TRMT1L, ZBTB46, ZFP30, ZNG1A
Column: biol-2022-0622-sm3.pdf-317-SLBP
Caption: Supplementary Table 2

Genes (42): ABCF3, ALKBH1, ALPK1, AMN, AMN1, ARHGEF39, BECN1, BLOC1S6, CAMK1G, CENPH, DHX35, DTX3, ELAC2, FDX1, GAD2, GTF3C3, H1-6, IFI27L1, JCAD, LRRC40, MCTS1, MOB3C, NME8, NR6A1, OPN1SW, PHF14, PIK3C2A, PLPPR5, PPM1B, PTGR1, PTP4A2, RPA4, RPL3, SFTPC, SPOCK2, TERF2IP, THEMIS, TP53I3, TRUB1, USP25, WDR27, ZNF135
Column: biol-2022-0622-sm3.pdf-318-TPRG1L
Caption: Supplementary Table 2

Genes (37): AP1G1, CAPN1, CPSF7, CYB5D1, DNMT3A, EGFLAM, ENG, FBLN1, FCGR2C, FUBP3, HPGDS, ID2, KIAA0319, LMOD3, MACO1, MAP3K12, MED4, MLST8, NBPF9, NRCAM, OR2G2, PIP5K1A, PKD1L1, PRSS53, RAPGEF4, RDM1, RGS7BP, S100A14, SERGEF, SLC25A47, SMO, SNAP23, TRAF1, TUBAL3, TUG1, WDR46, ZNF684
Column: biol-2022-0622-sm3.pdf-319-RAB5B
Caption: Supplementary Table 2

Genes (39): AK3, ARLN, ARV1, CDK2AP2, CERKL, ECI1, EEF1AKMT2, ELAPOR2, EPHX1, FBXW8, FFAR1, FUNDC1, GATA6, GLP1R, HDGFL2, HIGD2A, HOXD3, IFT81, IGFBP6, KNDC1, MFAP2, MROH8, PARVA, PKD1L2, RGPD1, ROPN1L, RSPH14, SLC46A3, SNRNP27, STYXL1, TARBP2, TMEM100, TREML1, VWCE, YBX1, YDJC, YES1, ZNF177, ZNRF3
Column: biol-2022-0622-sm3.pdf-320-SDSL
Caption: Supplementary Table 2

Genes (39): ARHGEF4, BZW2, C1QTNF9B, CCSER1, CELA2A, CEP89, CFAP52, CFDP1, CTNNAL1, EPS8, GNAQ, GOLGA6L1, ID1, JPH2, LCMT1, LRIG2, MED10, MTCL1, NDUFB8, NOAZFP, NOL8, NOPCHAP1, NR5A2, PDE3B, PGAP1, RIPOR3, SHC3, SHROOM1, SIGLEC5, SLC1A6, SLC2A8, SLC52A2, SPAG9, STS, TMCO6, TMEM14A, TNFRSF8, UQCRB, ZKSCAN2
Column: biol-2022-0622-sm3.pdf-321-C11orf16
Caption: Supplementary Table 2

Genes (39): ASB4, ATP6V1E1, ATP9B, BABAM1, BAZ1A, BICC1, CCNG1, CER1, CERS2, CHCHD3, CHPT1, CR1, CUL2, DNAAF5, FGFR4, FRS3, GPSM1, H4C12, HCFC1R1, HIGD1B, HNRNPF, IFNA21, KCNV2, MFSD6, PELI2, PFN1, PRPF40A, RBPMS, SLC16A14, SNRNP35, SPATA22, SYAP1, TENM1, TMEM50A, TOR1AIP2, ZDHHC22, ZNF221, ZNF426, ZNF688
Column: biol-2022-0622-sm3.pdf-322-EFTUD2
Caption: Supplementary Table 2

Genes (38): ADAMTS1, AMMECR1, ANAPC2, AP3S1, ARHGEF35, ATXN2, CCNI, CCZ1, COL3A1, EBI3, EYS, FBLN7, FHDC1, HDAC4, L3MBTL3, LIPE, LRRC75B, MUSTN1, MYH9, NCALD, NUTM2G, OGA, OR13A1, OR51M1, OSGEPL1, POM121, RAB9A, SORT1, SPDYC, SYPL1, TAS2R5, TBC1D8B, TMC6, TMED4, TMEM240, USP30, ZNF3, ZNF747
Column: biol-2022-0622-sm3.pdf-323-ZNF19
Caption: Supplementary Table 2

Genes (39): AGO4, C11orf42, C1orf94, CALHM2, CAMKV, CKS1B, COX16, CYP4B1, DHX36, E2F4, FA2H, FEN1, FSCN3, KIF3C, KREMEN2, LAMTOR1, LTA, MFF, MIGA2, MRGBP, MYSM1, NAA25, PFKFB4, RAB11A, RASSF9, RCSD1, RHOXF1, RIPK1, SERINC4, SLC6A17, SLF1, SPMIP3, TIFA, UBXN2A, UFM1, VGLL2, ZNF419, ZNF461, ZNF548
Column: biol-2022-0622-sm3.pdf-324-SF3B4
Caption: Supplementary Table 2

Genes (39): AARD, ADCK2, ADM2, ANKDD1B, APCDD1L, ARF1, CARHSP1, CLEC10A, CLIC3, DCHS2, DCTN2, DFFB, DNM2, H4C13, LRRC36, OTC, PCYT2, PHF19, PLEKHN1, PMS1, POLR1C, POP7, PRAG1, SCAI, SCO2, SEC14L6, SLAMF7, SLAMF8, SOCS3, SRP19, SRPRA, ST8SIA2, TIE1, TNKS, TRIR, TTLL4, UBE2Z, UBR2, ZNF83
Column: biol-2022-0622-sm3.pdf-325-TCF7L1
Caption: Supplementary Table 2

Genes (39): ACAP2, AKIRIN1, ATG4D, AXIN1, BORCS8, C1QL4, C1QTNF3, CEACAM8, EIF2S1, FAM131B, FIG4, GPATCH2, HLA-DQA2, KHDRBS2, MAML2, MPC1L, NHLRC2, NT5C1A, PCMTD1, PMVK, RNF115, S100Z, SETD9, SIPA1L1, SNRPA, SNX19, SOD2, SPATS2, TEX101, THAP6, TRIL, TSN, TUBGCP6, UPP2, USF2, VWA1, WHAMM, ZFYVE19, ZNF512
Column: biol-2022-0622-sm3.pdf-326-RBM47
Caption: Supplementary Table 2

Genes (39): ACTA1, ATP6V0E2, BRCC3, C6orf62, CHAC1, CLDN12, CPSF3, CYB561D1, CYP4F12, DNAH8, GPR26, GULP1, HACL1, IL16, IL6ST, KLK11, LYPD6B, MMP14, MTNR1A, MXI1, NR0B1, NR2E1, PNPT1, SCP2, SHANK1, SHPK, SIRT4, SLC45A3, SLC6A13, SPINK1, SURF4, TEDC1, TEKT2, TMEM135, TMX4, TP53INP2, UQCC6, VPS29, ZBTB7A
Column: biol-2022-0622-sm3.pdf-327-NPDC1
Caption: Supplementary Table 2

Genes (35): ASPDH, CALML6, CTHRC1, DDHD2, EPG5, EPHA5, ERVV-2, ETV4, FAM117B, FAM120A, FKBP8, GPRASP2, IL13RA2, KCNN2, KIAA0825, KRTAP5-6, MMRN2, MPP2, MROH1, NFIX, NUP54, OR8S1, PIK3C3, PLGRKT, PLK1, POU5F1B, REEP6, RRBP1, SAMD15, SHMT1, STEAP3, TAF1L, VPREB3, ZBTB49, ZSWIM8
Column: biol-2022-0622-sm3.pdf-328-ZNF557
Caption: Supplementary Table 2

Genes (36): ARID1B, ATP5PB, ATXN1, BBIP1, BRD1, CASKIN2, CCNO, EHBP1, EPGN, ERC2, EWSR1, FAHD2A, FAM124A, FAM177A1, GCFC2, GCKR, HBG1, IGSF22, KLHL23, LRRC37A2, MOB2, MPPE1, NAT16, NTN4, PAMR1, PTPRCAP, PUM1, QRFPR, RO60, SCN11A, SLC4A2, SPEG, SPIRE2, WDR26, XRCC1, ZAR1L
Column: biol-2022-0622-sm3.pdf-329-MIR1249
Caption: Supplementary Table 2

Genes (38): AIMP2, ALG1L2, APIP, C18orf21, CDPF1, CFL2, CNIH3, CX3CR1, CYP2W1, DNAJC18, ETFDH, EVC, FREM1, GALNT7, IFNL4, IFTAP, ISG20L2, KCNMB4, KDSR, KIF14, KMT5A, KRT20, MARCKS, MICB, NFKB2, OTOS, OTULIN, PRF1, PSMD4, PTK6, SFXN4, SH3RF2, SNRPD3, TGFB3, UBA3, ZNF23, ZNF251, ZNF480
Column: biol-2022-0622-sm3.pdf-330-FOLH1B
Caption: Supplementary Table 2

Genes (37): ACE2, ACTR6, AIPL1, AP1M1, BEX2, BHLHE41, CHD5, CPNE7, CSRNP2, DPY19L1, FNBP1L, FOXD2, FOXD4L6, GBP6, GFM1, GJA4, HDGF, IFNK, IL15RA, INSYN2B, KCTD2, KLHL41, MCRIP1, MRPL53, MTNAP1, PACSIN3, POLR3A, RCCD1, SHE, SIRT3, SLC22A11, SLC26A8, SLC6A12, SNCAIP, TAFA5, TSHZ2, WNK4
Column: biol-2022-0622-sm3.pdf-331-PGR
Caption: Supplementary Table 2

Genes (41): ACADVL, ACVR2B, AFDN, AMBRA1, AVP, BNIP1, CAB39L, CADM4, CCDC174, CENPF, DEDD2, DHX38, DTD1, EIF4H, GNPDA2, GOLGA6L4, HSD17B7, HSPB7, IDH3B, KCNJ15, LAX1, LTB4R2, MCCC2, MUTYH, NCAPH2, PACS2, PALB2, PNMA6A, PRMT6, PRR22, PSMA3, PSMD10, RASGRP2, SFTPB, SHH, TIMM17B, TMEM150A, TMEM31, TXN2, UBN1, ZNF513
Column: biol-2022-0622-sm3.pdf-332-CECR2
Caption: Supplementary Table 2

Genes (41): AKAP9, ARHGAP19, BARHL2, BIRC6, C15orf62, CARD8, CCDC12, CCDC124, CHMP1B, CLEC12A, COQ10B, DOP1A, ESYT3, FIGLA, GPR20, GRM8, HAP1, HCFC2, HHLA2, HORMAD2, IL17RD, LOXL1, MAGI3, MCF2, MFAP4, MT1A, PCDHB13, PGBDF, PWP1, SALL1, SARNP, SHROOM4, SPATC1L, SPRY1, TIGIT, TIMM50, TKTL2, TRIM27, ZNF16, ZNF33B, ZNFX1
Column: biol-2022-0622-sm3.pdf-333-LOC44004
Caption: Supplementary Table 2

Paper: PMC10290283 (part 4 of 7)
